Paper: PMC13743698
Gene lists read by software from the paper's tables and supplementary files (Rummagene). Names were converted to human gene symbols, whatever the organism studied; row order is not kept.

Column: v1.xml-Table_1-Gene_Locus
Genes (49): GAS2L2, DRC4, ODAD2, LRRC56, DNAI1, BRWD1, CCNO, DNAAF2, NME5, HYDIN, NME8, DRC2, SPAG1, DRC1, DNAH7, DNAH11, ODAD1, DNAAF11, DNAAF6, DNAH1, MCIDAS, TP73, DNAH9, DNAI2, DNAH5, FOXJ1, CCDC40, CLXN, TTC12, DNAAF1, CFAP298, STK36, DNAJB13, RSPH1, RSPH4A, NEK10, CFAP74, DNAAF5, ZMYND10, CFAP300, DNAL1, RSPH3, ODAD4, RSPH9, DNAAF3, DAW1, DNAAF19, DNAAF4, CCDC39

Column: 43657_2026_318_MOESM2_ESM.xlsx-Figure4h_Venn-Common_genes_in_SCGSv2_DEG_of_II_-1_vs_Unaffected_and_DEGs_of_II-2_vs_Unaffected
Genes (19): CCDC78, NME3, DRC7, DYNC2H1, DNAAF4, TSC2, STUB1, PKD1, MYO3B, KATNAL2, DNAI2, RAB11FIP3, NPHP1, SNX10, GPR20, MAK, MAGI2, IFT140, WDR90

Column: 43657_2026_318_MOESM2_ESM.xlsx-Figure4h_Venn-Common_genes_in_SCGSv2_and_DEG_of_II_-1_vs_Unaffected
Genes (18): MYO15A, IGF1R, ADCY5, KIF27, RSPH4A, CLRN1, DNAJB13, MYH10, CETN3, RFX4, TTK, LRRK2, CIMAP3, FSIP2, KIF5B, CFAP100, RP2, VANGL2

Column: 43657_2026_318_MOESM2_ESM.xlsx-Figure4h_Venn-Common_genes_in_SCGSv2_and_DEGs_of_II-2_vs_Unaffected
Genes (148): MACF1, TUBB4B, ADAM17, PRKACA, OPRL1, CDC14A, MLF1, ARL3, MPHOSPH9, AHI1, INPP5E, MAPK3, BBOF1, LIMA1, CEP41, TUBA1A, BBIP1, CEP128, TULP3, PKD2L1, TUB, BBS4, DNAAF11, EVC, CELSR3, BBS1, RFX7, BAG6, EHD1, GLIS2, DNAH17, CDC20, KIF3C, CFAP58, LRRC56, WDR11, SPEF2, TUBB2B, SASS6, ODAD3, CEP19, PDE6B, PTCH1, DYNLL1, CETN2, TTC17, RTTN, CEP68, IFT80, MKS1, IFT22, CPLANE2, IFT56, NEURL4, NUP35, RABL2B, NUP205, NME8, TTBK2, DNAAF5, NEK1, CROCC, PPARA, RSPH9, TTC12, LRBA, DYNLRB1, ODAD4, SMAD3, WDPCP, TUBA4A, PACSIN2, DPCD, DZIP1L, CHMP4B, CELSR2, LIMK2, FSTL1, TRRAP, NINL, MARK4, DYNC2I1, RAB3IP, RFX2, STX3, CEP72, KIF3A, CEP290, ANKS6, FLCN, TUBGCP5, TUBB2A, SIAH2, EXOC6, FUZ, IFT38, TRPV4, B9D2, TGFB1, NUDT16L1, TCTN3, CPLANE1, SSTR3, TUBGCP4, HAVCR1, PLK4, TRIM32, LUZP1, DYNLT1, CEP78, TTC21B, POC1B, DCDC2, TTC23, CC2D2A, BBS2, TUBGCP6, PKD2, DNAL1, SCLT1, WHRN, TOGARAM1, TMEM216, RILPL2, RPGRIP1L, ATMIN, RAB11A, ROPN1L, PTPDC1, PIK3C2A, IQCB1, KIFC1, CATIP, ADCY3, SRGAP3, FHDC1, ATG3, NUP214, EFHC1, MAP1LC3A, CNGA4, IFT20, JAZF1, ABLIM1, DNAH1, ANKS3, STIL, TUBE1

Column: 43657_2026_318_MOESM3_ESM.xlsx-Figure5f-Common_proteins_in_coagulation_hemostasis_and_platelete_activation
Genes (42): GP1BB, TSPAN32, FGG, EMILIN1, CLIC1, GNAQ, HSPB1, MMRN1, GP1BA, ILK, VWF, PLEK, SVEP1, PRKG1, UBASH3B, F2RL3, GP5, MYL12A, RASA3, MYL9, GP6, GNA13, ITGB3, GP9, SAA1, FERMT3, PRKCQ, TREML1, ACTB, CD9, ALOX12, F11R, SRC, VCL, MYH9, CD40, P2RX1, SELP, TLN1, TUBB1, LYN, FLNA

Column: 43657_2026_318_MOESM3_ESM.xlsx-Figure5g-Common_proteins_in_SCGSv2_and_DEPs_of_CILD40_vs_Unaffected; 43657_2026_318_MOESM5_ESM.xlsx-Figure6d-Venn-Common_proteins_in_SCGSv2_and_DEPs_of_CILD40_vs_Unaffected
Genes (31): MAPRE1, TUBA1C, INPP5B, MYH10, TUBB3, KLC1, KATNAL2, MACF1, PTK2, EHD3, LRBA, CLCN4, ABCC4, RAN, RUVBL2, WDR11, TGFB1, TUBB4B, ACTR2, TUBA4A, VDAC3, DPYSL2, RAB11FIP3, VCP, TUBA1A, KIF5B, HSP90AA1, HSPA8, RUVBL1, FLNA, RILPL2

Column: 43657_2026_318_MOESM5_ESM.xlsx-Figure6d-Venn-Common_proteins_in_DEPs_of_CILD40_vs_Unaffected_and_DEPs_of_CILD15_vs_Unaffected
Genes (9): NDUFAF5, C5AR1, MYL1, AHNAK2, EIF1AY, PDAP1, BET1L, APOA2, CFHR2
